Paper: PMC8430644
Gene lists read by software from the paper's tables and supplementary files (Rummagene). Names were converted to human gene symbols, whatever the organism studied; row order is not kept.

Column: cancers-13-04332.nxml--Robillard
Genes (6): CD81, SDC1, CD27, NCAM1, CD38, CD19

Column: cancers-13-04332.nxml--Euroflow
Genes (6): CD19, CD27, SDC1, NCAM1, PTPRC, KIT

Column: cancers-13-04332.nxml--MSKCC
Genes (6): PTPRC, CD38, CD19, CD27, SDC1, NCAM1

Column: cancers-13-04332.nxml--Duraclone
Genes (7): CD27, KIT, CD81, SDC1, PTPRC, CD200, NCAM1

Column: cancers-13-04332.nxml--Freiburg
Genes (6): CD27, SDC1, PTPRC, CD81, CD38, CD19
